Paper: PMC12405173
Gene lists read by software from the paper's tables and supplementary files (Rummagene). Names were converted to human gene symbols, whatever the organism studied; row order is not kept.

Column: CGE-108-412-s001.pdf-1-TBX5
Genes (8): ATP8A2, MED12L, ARID1B, MORC2, FLNC, DICER1, PPP2R5D, SCN5A

Column: CGE-108-412-s001.pdf-8-Unnamed_6
Genes (5): MEF2C, TTN, ATP1A3, SCAF4, TBCK
